Paper: PMC11222847
Gene lists read by software from the paper's tables and supplementary files (Rummagene). Names were converted to human gene symbols, whatever the organism studied; row order is not kept.

Column: ab-23-0323.nxml-Table_2-Gene
Genes (30): ADAR, ADARB2, ALKBH5, ALYREF, CBLL1, CPSF1, CPSF3, CPSF4, CSTF3, EIF3A, EIF3B, EIF3D, EIF3G, EIF3H, ELAVL1, HNRNPA2B1, IGF2BP3, METTL1, METTL3, NOP2, NSUN3, NSUN6, PRRC2A, PUS3, RBM15B, TET1, TET2, TRMT61A, VIRMA, YTHDF1

Column: ab-23-0323.nxml-Table_3-Eraser
Genes (6): ALKBH1, ALKBH5, FTO, TET1, TET2, TET3
